Paper: PMC12337709 (part 7 of 9)
Gene lists read by software from the paper's tables and supplementary files (Rummagene). Names were converted to human gene symbols, whatever the organism studied; row order is not kept.

Column: mmc2.xlsx-Cluster_23-Unnamed_1
Genes (1737): AAAS, AACS, AATF, ABCC1, ABCC4, ABCE1, ABCF2, ABI2, ABITRAM, ABRAXAS1, ACAT1, ACAT2, ACO2, ACOT7, ACP1, ACTG1, ACTL6A, ACTR2, ACTR3, ACTR6, ADAMTS1, ADAT2, ADGRA3, ADK, ADSL, AFF2, AGPAT5, AHCY, AHSA1, AICDA, AIFM1, AIMP1, AK2, AKAP1, AKAP8L, ALDH18A1, ALYREF, ANAPC10, ANAPC11, ANAPC16, ANAPC4, ANAPC5, ANKRD52, ANKRD61, ANLN, ANP32A, ANP32B, ANP32E, AP1AR, AP1S1, AP2S1, APBB1IP, API5, APOO, ARF6, ARFIP1, ARHGAP11B, ARHGAP15, ARHGAP19, ARHGAP24, ARHGDIA, ARHGDIB, ARHGEF6, ARIH1, ARL1, ARL6IP1, ARL9, ARPC1B, ARPC2, ARPC4, ARPC5, ARPP19, ASCC1, ASF1A, ASNS, ASPM, ASXL1, ASXL2, ATAD2, ATAD5, ATIC, ATL2, ATP1B3, ATP2A3, ATP5F1B, ATP5F1C, ATP5F1D, ATP5F1E, ATP5MC1, ATP5MC3, ATP5ME, ATP5MF, ATP5MG, ATP5MJ, ATP5MK, ATP5PB, ATP5PD, ATP5PF, ATP5PO, ATRIP, ATRX, ATXN10, ATXN3, AURKA, BAAT, BABAM1, BACH2, BAK1, BARD1, BAZ1B, BBS9, BCAS2, BCL11A, BCL6, BCL7A, BCLAF1, BHLHE41, BID, BIRC5, BIRC6, BLM, BLMH, BLOC1S1, BMS1, BOK, BOLA3, BORA, BPNT1, BRCA1, BRCA2, BRD3, BRD7, BRD8, BRIX1, BRMS1L, BRSK1, BRWD1, BTAF1, BTF3, BTF3L4, BTK, BUB1, BUB1B, BUB3, BUD23, BUD31, BYSL, BZW1, C11orf58, C12orf57, C1D, C1QBP, C1orf52, C22orf39, C4orf46, CACYBP, CALM2, CANX, CAPRIN1, CAPZA1, CAPZB, CARHSP1, CARMIL2, CASC3, CASP3, CBX1, CBX3, CBX5, CCAR1, CCDC12, CCDC134, CCDC18, CCDC25, CCDC43, CCDC50, CCDC59, CCDC85C, CCNA2, CCNB1, CCNB3, CCNC, CCND2, CCND3, CCNF, CCNH, CCNI, CCNK, CCS, CCSAP, CCT2, CCT3, CCT4, CCT5, CCT6A, CCT7, CCT8, CCZ1, CD1C, CD72, CD79B, CD81, CDC20, CDC23, CDC25A, CDC26, CDC27, CDC40, CDC42, CDC42SE2, CDC45, CDC5L, CDC6, CDC7, CDCA2, CDCA3, CDCA7, CDCA7L, CDK1, CDK14, CDK2, CDK2AP2, CDK5RAP2, CDKN2A, CDKN2C, CDKN3, CDR2, CDT1, CDV3, CEBPZ, CENPA, CENPC, CENPE, CENPF, CENPH, CENPI, CENPK, CENPL, CENPM, CENPN, CENPO, CENPQ, CENPS, CENPT, CENPW, CENPX, CEP112, CEP128, CEP135, CEP192, CEP20, CEP250, CEP290, CEP55, CEP57, CEP70, CEP85, CETN1, CFAP20, CFDP1, CGAS, CHAF1A, CHCHD1, CHCHD10, CHCHD2, CHCHD4, CHD4, CHEK1, CHLSN, CHMP4B, CHTF8, CHTOP, CHURC1, CIAO1, CIAO2A, CIAO2B, CIP2A, CIT, CKAP2, CKAP5, CKLF, CKS1B, CKS2, CLNS1A, CLSPN, CMC2, CMPK1, CMSS1, CNBP, CNIH1, CNOT1, CNOT6, CNOT7, CNTLN, CNTRL, COA3, COA5, COA6, COMMD3, COMMD4, COMMD5, COPG1, COPS2, COPS3, COPS5, COPS7A, COPS8, COPS9, COQ9, CORO1C, COX17, COX19, COX4I1, COX5A, COX5B, COX6A1, COX6C, COX7A2, COX7A2L, COX7B, COX7C, COXFA4, CPLANE2, CPSF4, CRAMP1, CRIP1, CRLS1, CS, CSE1L, CSK, CSNK2A1, CTCF, CTDSPL2, CTPS1, CUEDC2, CUL3, CWC15, CXCR4, CXCR5, CYB561A3, CYB5B, CYBB, CYCS, CYFIP2, CYP51A1, DAD1, DAPP1, DARS1, DAZAP1, DBF4, DBI, DBNL, DCAF13, DCBLD2, DCK, DCLK2, DCLRE1A, DCPS, DDA1, DDB1, DDX11, DDX18, DDX19B, DDX23, DDX24, DDX27, DDX46, DEAF1, DEK, DENND5B, DENR, DEPDC1, DEPDC1B, DGCR8, DGKD, DHFR, DHODH, DHX36, DHX37, DIAPH3, DIDO1, DIS3, DKC1, DLD, DLGAP5, DNA2, DNAJA2, DNAJC10, DNAJC15, DNAJC18, DNAJC19, DNAJC2, DNAJC7, DNAJC8, DNAJC9, DNMT1, DNPEP, DNTTIP1, DNTTIP2, DOK3, DPF3, DPH5, DPM1, DPM2, DPY30, DPYSL2, DRAM2, DRAP1, DRG1, DRG2, DSCC1, DSN1, DSTN, DTD1, DTX1, DTYMK, DUS4L, DUT, DYNLL2, DYNLRB1, E2F1, E2F2, E2F8, EBAG9, EBF1, EBNA1BP2, ECT2, EDARADD, EDC3, EDF1, EED, EEF1A1, EEF1AKMT2, EEF1B2, EEF1D, EEF1E1, EEF1G, EEF2, EFTUD2, EHBP1, EHD3, EI24, EIF1, EIF1AX, EIF1B, EIF2A, EIF2D, EIF2S1, EIF2S2, EIF2S3, EIF3A, EIF3B, EIF3D, EIF3E, EIF3F, EIF3G, EIF3H, EIF3I, EIF3J, EIF3K, EIF3L, EIF3M, EIF4A2, EIF4A3, EIF4B, EIF4EBP1, EIF4G2, EIF4H, EIF5A2, EIF5B, EIF6, ELAVL1, ELOB, ELOF1, EMC6, EMC8, EME1, EMG1, ENO1, ENY2, EPRS1, ERCC6, ERCC6L, ERGIC1, ERH, ERI2, ERLEC1, ERN2, ERO1B, ERP44, ESPL1, ESYT1, ETFA, ETS1, EVI2A, EXO1, EXOSC1, EXOSC2, EXOSC3, EXOSC7, EZH2, FAHD2A, FAM107B, FAM133B, FAM168A, FAM222B, FAM241A, FAM32A, FAM53A, FAM76B, FANCC, FANCD2, FANCI, FANCL, FARSA, FARSB, FASTKD4, FBXO38, FBXO39, FBXO5, FBXO9, FCF1, FDPS, FEN1, FGFR1OP2, FKBP1A, FKBP3, FKBP4, FMC1, FOXM1, FOXO1, FSAF1, FTSJ3, FUBP1, FUNDC1, FYTTD1, FZR1, G2E3, G3BP1, GABPA, GABPB2, GAPDH, GAR1, GATC, GATD1, GCLM, GCSH, GDI1, GEMIN5, GFOD1, GHITM, GID8, GINS1, GKAP1, GLO1, GLOD4, GLRX3, GLRX5, GMFB, GMNN, GMPR2, GMPS, GNAI3, GNG2, GNG5, GNL2, GNL3, GOLM2, GOT2, GPALPP1, GPATCH11, GPN3, GPR18, GPSM2, GRAPL, GRPEL1, GRSF1, GSPT2, GSR, GSTO2, GTF2A2, GTF2H5, GTF3A, GTF3C6, GTPBP10, GTPBP4, GTSE1, H1-10, H2AJ, H2AX, H2AZ1, H3-3B, H3-5, H3C10, HADHA, HASPIN, HAT1, HAUS1, HAUS3, HAUS6, HAUS8, HBA1, HDAC2, HDGF, HDGFL2, HDGFL3, HEATR1, HELLS, HEMK2, HHEX, HIGD2A, HIKESHI, HINT2, HIVEP2, HJURP, HMBS, HMCES, HMGA1, HMGB1, HMGB2, HMGB3, HMGCR, HMGN1, HMGN4, HMGN5, HMGXB4, HMMR, HNRNPA1, HNRNPA2B1, HNRNPA3, HNRNPAB, HNRNPD, HNRNPDL, HNRNPH1, HNRNPH3, HNRNPK, HNRNPL, HNRNPM, HNRNPR, HNRNPU, HP1BP3, HPF1, HSBP1, HSCB, HSD17B10, HSP90AB1, HSPA14, HSPA9, HSPD1, HSPE1, HTATSF1, HTRA2, HVCN1, HYLS1, HYPK, IAH1, IARS1, ICE2, IDH2, IFT20, IFT52, IGF2BP3, IK, IKZF3, ILF2, IMMT, IMP4, IMPA1, IMPDH2, INCENP, ING5, INO80C, INSIG2, INTS13, INTS2, INTU, IP6K2, IPO7, IQGAP3, IRAG2, IRS1, ISCU, ITGB3BP, ITPA, ITPKA, IWS1, JPT1, JPT2, KARS1, KAT14, KAT7, KATNA1, KATNBL1, KCNQ5, KCTD12, KDELR2, KHDRBS1, KIAA0040, KIAA0753, KIF11, KIF14, KIF15, KIF18A, KIF18B, KIF20A, KIF20B, KIF23, KIF2C, KIF4B, KIFC1, KLHDC2, KLHL6, KMT2A, KNL1, KNSTRN, KNTC1, KPNA2, KPNB1, KRIT1, KRR1, LAMTOR2, LAMTOR5, LAP3, LAPTM5, LARP7, LARS1, LBR, LDHB, LEMD2, LEO1, LIMD2, LMNB1, LMNB2, LPAR5, LPXN, LRP12, LRP8, LRPPRC, LRRC59, LRRC8B, LRRCC1, LSM12, LSM3, LSM4, LSM5, LSM6, LSM7, LSM8, LTO1, LTV1, LUC7L2, LUC7L3, LYAR, LYSET, MAD1L1, MAD2L1, MAGOH, MAIP1, MAK16, MAL2, MAP2K3, MAPRE1, MATR3, MBD4, MBOAT2, MCM10, MCM2, MCM3, MCM4, MCM5, MCM6, MCMBP, MCPH1, MCRIP1, MCRS1, MCTS1, MDH1, MDH2, MDK, MDN1, MEA1, MED20, MED28, MED29, MED30, MED31, MED7, MED9, MEF2A, MEF2B, MEF2C, MELK, MESD, METAP2, METTL14, METTL16, METTL24, METTL5, MGME1, MGST3, MIB2, MICAL3, MICOS10, MICOS13, MIEN1, MIF, MIS12, MIS18A, MIS18BP1, MKKS, MLEC, MLF2, MMS22L, MND1, MOB3A, MORF4L2, MPC1L, MPC2, MPHOSPH10, MPHOSPH6, MRE11, MRPL1, MRPL12, MRPL13, MRPL14, MRPL15, MRPL17, MRPL18, MRPL19, MRPL2, MRPL20, MRPL21, MRPL23, MRPL24, MRPL27, MRPL28, MRPL3, MRPL33, MRPL35, MRPL36, MRPL37, MRPL39, MRPL40, MRPL41, MRPL42, MRPL44, MRPL46, MRPL47, MRPL48, MRPL49, MRPL50, MRPL51, MRPL54, MRPL57, MRPL58, MRPL9, MRPS10, MRPS11, MRPS12, MRPS14, MRPS15, MRPS18A, MRPS18C, MRPS2, MRPS21, MRPS22, MRPS23, MRPS25, MRPS26, MRPS31, MRPS33, MRPS5, MRPS6, MRPS7, MRPS9, MRTO4, MSH2, MSH6, MSI2, MSL1, MSL3, MSMO1, MT-ATP6, MT-ATP8, MT-CO2, MT-CYB, MT-ND1, MT-ND2, MT-ND3, MT-ND4, MT-ND4L, MT-ND5, MT-ND6, MTA2, MTCH2, MTF2, MTFR2, MTRFR, MXD3, MXRA8, MYBBP1A, MYBL1, MYBL2, MYCBP, MYL12A, MYL12B, MYL6, MYO18B, MZB1, MZT1, NAA10, NAA15, NAA20, NAA50, NACA, NAIF1, NAP1L1, NAP1L4, NARS1, NASP, NCAPD2, NCAPD3, NCAPG, NCAPG2, NCAPH, NCAPH2, NCBP1, NCBP2, NCOA7, NDC80, NDE1, NDUFA1, NDUFA10, NDUFA12, NDUFA13, NDUFA2, NDUFA5, NDUFA6, NDUFA8, NDUFAB1, NDUFAF3, NDUFAF4, NDUFAF8, NDUFB10, NDUFB2, NDUFB3, NDUFB4, NDUFB5, NDUFB6, NDUFB8, NDUFB9, NDUFC2, NDUFS3, NDUFS4, NDUFS5, NDUFS6, NDUFS7, NDUFS8, NDUFV1, NDUFV2, NDUFV3, NEDD8, NEIL1, NEK2, NELFA, NFU1, NFYB, NHERF1, NHP2, NIBAN1, NIF3L1, NIFK, NIP7, NIPSNAP2, NKAPL, NME2, NMRK2, NMT2, NOB1, NOC2L, NOL12, NOL7, NOL8, NOL9, NOLC1, NONO, NOP14, NOP16, NOP56, NOP58, NPM1, NPM3, NR2C2AP, NRAS, NRF1, NSA2, NSD2, NSFL1C, NSL1, NSMCE1, NSMCE3, NSUN2, NT5C2, NTAN1, NUBP1, NUCB2, NUCKS1, NUCLEOLIN, NUDC, NUDCD1, NUDT1, NUDT16L1, NUDT21, NUF2, NUP155, NUP160, NUP205, NUP210, NUP214, NUP35, NUP37, NUP43, NUP50, NUP58, NUP85, NUSAP1, NUTF2, OARD1, OAT, OCIAD1, ODF2, OIP5, OPA3, ORC1, ORC4, ORC5, ORC6, OTUD6A, OVCA2, OXCT1, PA2G4, PABIR3, PAFAH1B1, PAFAH1B2, PAICS, PAIP2B, PAK1IP1, PAK2, PAM16, PARK7, PARN, PARP1, PARPBP, PAX5, PBK, PBRM1, PBX3, PCNA, PCNP, PCNT, PDAP1, PDCD11, PDCD4, PDCD5, PDCL3, PDE6D, PDHA2, PDHB, PDS5B, PEBP1, PFDN2, PFDN4, PFDN5, PFDN6, PGAM1, PGK2, PGLS, PHAX, PHB1, PHB2, PHF10, PHF5A, PHF6, PHKG1, PHPT1, PI4K2B, PIGBOS1, PIK3AP1, PIK3CG, PIN1, PIN4, PLCG2, PLD4, PLEKHA2, PLK1, PLK4, PLP2, PMPCB, PNN, PNO1, PNRC2, POLA1, POLD2, POLD3, POLD4, POLE2, POLE3, POLE4, POLH, POLL, POLQ, POLR1C, POLR1D, POLR1F, POLR2B, POLR2C, POLR2E, POLR2F, POLR2H, POLR2I, POLR2L, POMK, POMP, POP5, POU2AF1, PPA1, PPAT, PPCS, PPIA, PPID, PPIE, PPIF, PPIG, PPIH, PPIL1, PPIL3, PPM1G, PPP1CA, PPP1CC, PPP1R2, PPP1R7, PPP1R8, PPP2R5C, PRC1, PRCP, PRDM2, PRDX1, PRDX3, PRELID1, PRIM1, PRIM2, PRIMPOL, PRKAR1A, PRKCD, PRKD3, PRMT5, PRP4K, PRPF19, PRPF3, PRPF38A, PRPF38B, PRPF40A, PRPF6, PRPF8, PRPSAP2, PRR11, PRRC2C, PSEN1, PSIP1, PSMA1, PSMA2, PSMA3, PSMA4, PSMA5, PSMA6, PSMA7, PSMB1, PSMB2, PSMB3, PSMB4, PSMB5, PSMB7, PSMC1, PSMC2, PSMC3, PSMC3IP, PSMC5, PSMC6, PSMD1, PSMD10, PSMD12, PSMD14, PSMD2, PSMD3, PSMD4, PSMD6, PSMD7, PSMD8, PSMD9, PSME3, PSME3IP1, PSMG2, PSMG4, PTCD3, PTGES2, PTGES3, PTGES3L, PTGR1, PTGR2, PTMA, PTP4A2, PTPN11, PTPN7, PTRH2, PTRHD1, PTTG2, PUF60, PUM3, PYGO2, QSOX1, QTMAN, RAB11A, RAB39B, RAB3GAP1, RABEPK, RABGGTB, RABIF, RABL3, RAC2, RACGAP1, RACK1, RAD18, RAD21, RAD23A, RAD51, RAD54B, RAD54L, RALBP1, RAMAC, RAN, RANBP1, RANGAP1, RARS1, RASAL1, RASGRP3, RBBP4, RBIS, RBL1, RBL2, RBM14, RBM17, RBM19, RBM22, RBM24, RBM3, RBM34, RBM38, RBM7, RBM8A, RBMXL1, RBMXL3, RBX1, RCC1, RCHY1, RCN2, RCOR3, RCSD1, RDX, RECQL, RECQL4, RECQL5, REXO4, RFC1, RFC2, RFC3, RFC4, RFC5, RFXAP, RGCC, RGS20, RHOA, RHOF, RHOH, RIF1, RILPL2, RMI2, RNASEH2B, RNF130, RNF223, RNF7, RNF8, RNLS, RNMT, RNPS1, ROMO1, RPA1, RPA2, RPA3, RPAP3, RPF1, RPF2, RPL10A, RPL11, RPL12, RPL13, RPL14, RPL15, RPL17, RPL18A, RPL19, RPL21, RPL22, RPL22L1, RPL23, RPL24, RPL26L1, RPL27, RPL27A, RPL29, RPL3, RPL30, RPL31, RPL32, RPL34, RPL35, RPL35A, RPL36, RPL36AL, RPL37, RPL37A, RPL38, RPL39L, RPL4, RPL5, RPL6, RPL7, RPL7A, RPL7L1, RPL8, RPL9, RPLP0, RPLP1, RPLP2, RPP38, RPRD1B, RPS10, RPS11, RPS12, RPS13, RPS14, RPS15, RPS15A, RPS16, RPS17, RPS19BP1, RPS2, RPS20, RPS21, RPS23, RPS24, RPS26, RPS27A, RPS27L, RPS28, RPS29, RPS3, RPS3A, RPS4Y1, RPS6, RPS6KA1, RPS7, RPS8, RPSA2, RRAS, RRM1, RRM2, RRP15, RRP1B, RRS1, RSL1D1, RSL24D1, RSU1, RTEL1, RTF1, RTKN2, RTRAF, RTTN, RUFY1, RUVBL1, RWDD1, RWDD4, SAE1, SAMM50, SAP30, SAP30L, SARNP, SARS1, SASH3, SASS6, SCAF11, SCAF8, SCAPER, SCG5, SCO1, SCP2, SDCBP2, SDE2, SDHAF2, SDHC, SDHD, SDK1, SEC11A, SEC13, SELENOT, SELENOW, SEPHS1, SEPTIN2, SEPTIN5, SEPTIN6, SEPTIN7, SEPTIN9, SERBP1, SERF1B, SERF2, SET, SETX, SF3A1, SF3A2, SF3A3, SF3B3, SF3B4, SF3B5, SF3B6, SFPQ, SFRP2, SGO1, SH2D6, SH3BGRL, SH3KBP1, SHCBP1, SIAH2, SIKE1, SINHCAF, SIVA1, SKA2, SKA3, SKIC8, SKP1, SLAMF1, SLBP, SLC20A2, SLC23A1, SLC25A3, SLC25A32, SLC25A39, SLC25A5, SLC25A6, SLC35B1, SLC37A4, SLC38A1, SLIRP, SLK, SLTM, SLU7, SLX4, SLX4IP, SMARCA5, SMARCAD1, SMARCAL1, SMARCB1, SMARCC1, SMARCE1, SMC2, SMC3, SMC4, SMG6, SMIM14, SMIM19, SMIM20, SMIM7, SMNDC1, SMS, SNAPC5, SNIP1, SNRNP25, SNRNP27, SNRNP40, SNRPA1, SNRPB2, SNRPC, SNRPD1, SNRPD2, SNRPD3, SNRPE, SNRPF, SNRPN, SNW1, SNX17, SNX32, SOD1, SOD2, SOX5, SP3, SPC25, SPCS1, SPDL1, SPOP, SPRY2, SREK1, SRP14, SRP19, SRP72, SRPK1, SRRM1, SRSF1, SRSF10, SRSF11, SRSF3, SS18, SSB, SSBP1, SSBP3, SSNA1, SSR1, SSRP1, ST6GALNAC4, STAMBPL1, STIP1, STMN1, STMP1, STN1, STOML2, STRAP, STT3B, STX7, SUCLG1, SUMO1, SUMO2, SUMO3, SUPT4H1, SURF6, SUSD6, SVBP, SWAP70, SWI5, SYF2, SYK, SYNCRIP, SYT1, TACC3, TADA2A, TAF1, TAF10, TAF12, TAF13, TAF15, TANGO2, TARDBP, TBCA, TBL1X, TCEA1, TCERG1, TCOF1, TCP1, TCTN1, TEDC1, TERF1, TEX9, TFAM, TFDP1, TFDP2, TGFBR2, THOC5, THOC7, THRAP3, THUMPD1, THUMPD3, THYN1, TICRR, TIMCC, TIMM10, TIMM10B, TIMM13, TIMM17B, TIMM22, TIMM23B, TIMM44, TIMM8A, TIMM9, TIPE1, TK1, TK2, TMA16, TMED5, TMED7, TMEM131, TMEM138, TMEM14C, TMEM165, TMEM183A, TMEM258, TMEM263, TMEM50A, TMEM64, TMEM87A, TMPO, TNFRSF13C, TNFSF10, TNPO3, TOMM20, TOMM22, TOMM5, TOMM6, TOMM7, TOMM70, TOP1, TOP2A, TOX, TPI1, TPP2, TPR, TPRKB, TPT1, TPX2, TRA2B, TRAF3IP3, TRAF5, TRAIP, TRAPPC2L, TRAPPC6A, TRIM59, TRIP13, TRRAP, TSLIG3B, TSN, TSSC4, TTC27, TTC32, TTF1, TTK, TTLL13, TUBB4B, TUBG1, TULP3, TXNL1, TXNL4A, TYMS, U2AF1, UBA2, UBA52, UBAC1, UBALD2, UBB, UBE2B, UBE2I, UBE2N, UBE2T, UBE2U, UBE2V1, UBFD1, UBL5, UBLCP1, UBR7, UCHL3, UCHL5, UFD1, UFM1, UHRF1, UNG, UPF3B, UQCC5, UQCC6, UQCR10, UQCR11, UQCRB, UQCRC1, UQCRC2, UQCRFS1, UQCRHL, URM1, USP1, USP10, USP16, USP39, USP5, USP7, UTP11, VAV2, VCPKMT, VDAC2, VOPP1, VPREB3, VPS29, VPS33B, VPS72, VRK1, WASF2, WBP11, WDHD1, WDR3, WDR36, WDR43, WDR5B, WDR76, WDR77, WDR82, WEE1, XPC, XPO4, XRCC5, XRCC6, XRN2, YBX1, YRDC, YWHAB, YWHAE, YWHAH, ZBED4, ZBTB35, ZBTB38, ZC3H13, ZC3H15, ZC3H7A, ZCCHC7, ZCRB1, ZDHHC18, ZMAT2, ZNF207, ZNF326, ZNF367, ZNF512, ZNF593, ZNF608, ZNF704, ZNF706, ZNHIT3, ZRANB2, ZRANB3

Column: mmc2.xlsx-Cluster_24-Unnamed_1
Genes (728): AACS, ABCC4, ACADL, ACOD1, ACSBG2, ACSL1, ACSS2, ACTR1A, ADAMTSL2, ADD3, ADGRG3, ADIPOR2, ADSS2, AIF1L, AKR1B10, AKR1E2, ALAS1, ALCAM, ALDH2, ALDH3A2, ALDOC, ALOX5AP, ANGPT1, ANKRD9, ANO5, ANTXR2, ANXA1, ANXA11, ANXA2, ANXA5, ANXA7, AP1S2, AP2S1, APLP2, APPL2, ARCN1, ARF1, ARF6, ARHGAP26, ARHGDIB, ARHGEF10L, ARL4A, ARL4C, ARL6IP5, ARPC1B, ARPC2, ARPC3, ARPC4, ASAH1, ASNS, ASPG, ASS1, ATIC, ATOSA, ATP1A1, ATP1B1, ATP2A2, ATP2B4, ATP5F1D, ATP5F1E, ATP5MG, ATP5MJ, ATP5PB, ATP5PF, ATP5PO, ATP6AP2, ATP6V0A1, ATP6V0B, ATP6V0C, ATP6V0E1, ATP6V1A, ATP6V1D, ATP6V1E1, ATP6V1G1, ATP8B4, ATXN3, BAIAP2L1, BAZ1A, BCL2L15, BIN2, BNIP3, BRD2, BRD9, BST1, BTBD8, BTF3, BTG1, BZW2, C11orf16, C12orf75, C1orf116, C3, C4A, C4orf54, C5orf24, CAB39, CALM1, CALM2, CAMK1D, CAP1, CAPG, CAPN11, CAPN2, CAPN3, CAST, CCL4, CCPG1, CCR5, CD14, CD48, CD63, CD81, CD99, CDC34, CDC42EP2, CDK5RAP1, CDKN1A, CDKN1B, CDV3, CEBPB, CENPU, CHD7, CHP1, CHPT1, CHST13, CHURC1, CIB1, CKAP4, CLIC2, CLN5, CLN8, CLU, COMMD2, COMMD4, COMT, COPE, CORO1C, CORO7, COTL1, COX4I1, COX5A, COX5B, COX6A1, COX6C, COX7B, COX7C, CREB3, CRIP1, CSF3R, CST3, CTSA, CTSB, CTSH, CTSZ, CTTNBP2NL, CYB5A, CYBA, CYBB, CYBRD1, CYFIP1, CYP3A4, CYP4V2, CYP51A1, CYSTM1, DAP, DAZAP2, DBI, DCSTAMP, DCTN2, DEGS1, DGKH, DHRS3, DIAPH2, DNAJC10, DOCK11, DOP1B, DPP7, DPYSL2, DSTN, DUSP1, DYNC1I2, DYNLT1, EAF1, ECI2, ECM1, EEF1A1, EEF1B2, EEF1D, EEF1G, EEF2, EEPD1, EFCAB14, EFNA5, EIF1, EIF2S3, EIF3D, EIF3E, EIF3F, EIF3G, EIF3H, EIF3I, EIF3K, EIF3L, EIF3M, EIF4B, EIF4EBP1, EIF5A2, ELOB, ELOVL5, EMB, EMP1, ENO1, EPB41L3, EPHA4, EPHX3, ERLIN2, ESD, ESYT1, F13A1, F5, FABP3, FAM185A, FAM43A, FANCD2, FASN, FBXL5, FBXO42, FDFT1, FDPS, FES, FGF12, FGL2, FHIP1A, FKBP1A, FLNB, FMNL1, FN1, FOS, FOXN2, FRY, FTH1, FUCA2, GADD45B, GAPDH, GAS7, GBE1, GDI1, GGH, GK2, GLIPR2, GLO1, GLRX, GLRX5, GLTP, GMFB, GNAI2, GNAI3, GNG10, GNG2, GNG5, GNG7, GOLIM4, GPX1, GSDMA, GSR, GSTA2, GSTA3, GSTM2, GSTM3, GSTO2, H3-5, HADH, HEXA, HHEX, HIF1A, HIGD2A, HIVEP3, HLA-DMA, HMGB1, HMGCR, HMGCS1, HNRNPA1, HNRNPLL, HOOK3, HOPX, HSBP1, HTATIP2, HTR1F, ICOSLG, IDH1, IFI30, IFITM5, IL1B, IL1RAP, IL4I1, IL6R, IL7, ILK, IMPA2, INF2, INIP, INSIG1, IPCEF1, IQGAP2, IQGAP3, IRAK2, ITGA4, ITGB5, ITM2A, ITM2B, KBTBD8, KCNAB2, KCNB2, KIAA0319L, KIAA0930, KLF10, KLF13, KLF2, KLHL24, KRAS, KTN1, LAMTOR2, LAMTOR5, LAPTM5, LASP1, LDHA, LEPROT, LFNG, LGALS3, LGALS8, LGMN, LIPA, LMO2, LONRF3, LRP1, LRPAP1, LTA4H, LY86, LY96, LYPLA1, MAP1LC3A, MAP1LC3B, MAP3K1, MAP7D3, MAPK11, MAPK12, MAPK14, MAPK3, MAPKAPK2, MBD2, MBOAT1, MCAT, MECR, MED29, MED9, MEF2D, METAP2, METRNL, MGAT5B, MGLL, MGST1, MICOS10, MID1IP1, MITF, MPC2, MPP1, MRPL16, MRPL57, MRPS21, MRPS23, MRPS26, MS4A4A, MSMO1, MST1, MST1R, MT-ATP6, MT-CO2, MT-CO3, MT-ND3, MT-ND4, MT-ND5, MVD, MXD1, MYCBP, MYH10, MYL12B, MYL6, MYO1F, MYOF, NACA, NACC2, NAGA, NARS1, NCBP2, NCKAP1L, NDFIP1, NDUFB10, NDUFB2, NDUFB3, NDUFB4, NDUFB5, NDUFB6, NDUFB8, NDUFS5, NDUFS8, NEU3, NFAM1, NFE2, NFE2L2, NFIL3, NFKBIA, NFKBIZ, NHSL1, NHSL2, NME2, NMNAT3, NMRK2, NPC2, NPTN, NRK, NSA2, NT5C1B, NT5C3A, NUFIP2, NUMB, OAT, OAZ1, OSBPL11, OSBPL8, OSTF1, PABPC1, PACSIN2, PCBP4, PCNX1, PDCD6, PDE4B, PDIA5, PDRG1, PEF1, PELI2, PGAP4, PGD, PGLS, PGM1, PID1, PIK3C2G, PIM3, PLBD2, PLEKHB2, PLEKHO2, PLIN2, PLIN4, PLK3, PLP2, PLSCR1, PMEPA1, PMM1, PMVK, PNPLA3, PNPLA4, POGLUT3, POU2F1, PPA2, PPDPF, PPFIBP1, PPP1CA, PRCP, PRDX1, PRDX6, PRELID1, PRELID3B, PRNP, PSD3, PSMA6, PSMB1, PTAFR, PTGDR, PTGR1, PYGL, RAB11FIP2, RAB11FIP5, RAB1B, RAB3C, RABGAP1, RAC1, RACK1, RALB, RALBP1, RAMP2, RAP2C, RASGRP1, RASSF2, RBPJ, RBX1, REPS2, RFX2, RGS19, RGS2, RHOA, RHOB, RNASEK, RNASET2, RNF130, RNF166, RNF208, RNH1, ROMO1, RPIA, RPL10A, RPL11, RPL12, RPL13, RPL14, RPL15, RPL17, RPL18A, RPL19, RPL21, RPL22, RPL23, RPL24, RPL26L1, RPL27, RPL27A, RPL29, RPL3, RPL30, RPL31, RPL32, RPL34, RPL35, RPL35A, RPL36, RPL36AL, RPL37, RPL37A, RPL38, RPL39L, RPL4, RPL5, RPL6, RPL7, RPL7A, RPL8, RPL9, RPLP0, RPLP1, RPLP2, RPS10, RPS11, RPS12, RPS13, RPS14, RPS15, RPS15A, RPS16, RPS17, RPS2, RPS20, RPS21, RPS23, RPS24, RPS26, RPS27A, RPS28, RPS29, RPS3, RPS3A, RPS4Y1, RPS6, RPS7, RPS8, RPSA2, RXRA, S100A10, S100A11, S100A12, S100A6, S1PR1, SACM1L, SACS, SAMHD1, SASH3, SC5D, SCARB2, SDCBP, SDCBP2, SEC61B, SEC61G, SELENOW, SEMA3C, SEPTIN5, SERF1B, SERPINE2, SFXN1, SGMS1, SGSH, SH3BGRL, SH3BGRL3, SHE, SHISA5, SIDT2, SIK1, SIRPA, SLC16A6, SLC1A6, SLC24A2, SLC25A3, SLC25A6, SLC31A2, SLC35E3, SLC37A4, SLC7A5, SLC8A1, SLCO4C1, SLK, SMAP2, SMDT1, SMOX, SNAP23, SNX1, SNX10, SNX17, SNX30, SORL1, SPCS3, SPTBN1, SQLE, SQOR, SQSTM1, SREBF1, SREBF2, SRGN, SRI, SSH2, STARD4, STAT3, STK26, STK38L, STK40, STX11, SVBP, TAB3, TAGAP, TAGLN2, TASL, TCIRG1, TCP11X2, TES, TF, TFEC, TGFB1, TGM4, THOC7, TIAM1, TIMCC, TLE4, TLE5, TLN1, TLNRD1, TLR4, TLR7, TM2D2, TMBIM1, TMED10, TMED5, TMED7, TMEM119, TMEM14C, TMEM164, TMEM167A, TMEM170B, TMEM53, TMOD3, TNFRSF1A, TNRC18, TNS1, TOMM20, TOMM40L, TOMM5, TPI1, TPM3, TPPP, TPPP3, TPST1, TPT1, TRANK1, TREM2, TRIM35, TRIM45, TSPO, TST, TSTD1, TTLL12, TXN, UBA52, UBB, UBE2Q1, UBE2W, UBE4A, UGT8, UNC119B, UQCRB, UQCRFS1, URM1, USP44, VAMP4, VCAN, VDAC1, VIM, WDR89, XDH, YBX3, YWHAB, YWHAQ, ZC3H11D, ZDHHC14, ZDHHC15, ZDHHC3, ZDHHC6, ZDHHC7, ZDHHC9, ZEB2, ZFP36L1, ZFP36L2, ZNF516, ZNF593, ZNF706
